Paper: PMC6075446
Source: Rummagene, which extracts columns of genes from supplementary tables. Genes are given as human symbols even where the study used another organism, and not in the table's order.

Column: aging-10-101496-s009.xlsx-Supplemental_Table_5-Supplemental_Table_5_Keratin_genes_from_cyan_module_constructed_from_lower_leg
Caption: of total analyzed keratin genes were discovered in this module (Supplemental Figure 4 and **Supplemental Table 5**)
Genes (66): KRTAP4-12 KRTAP4-6 KRT33B KRTAP3-2 KRTAP10-10 KRTAP16-1 KRTAP10-11 KRT71 KRT86 KRTAP4-7 KRTAP12-1 KRTAP10-5 KRT32 KRTAP8-1 KRTAP9-9 KRTAP9-4 KRT25 KRTAP4-3 KRT26 KRT39 KRTAP19-1 KRTAP10-3 KRT74 KRTAP2-3 KRTAP13-2 KRT34 KRTAP4-9 KRT81 KRT27 KRTAP4-2 KRTAP4-11 KRTAP1-1 KRTAP1-3 KRTAP10-12 KRTAP19-3 KRTAP26-1 KRTAP13-1 KRT35 KRT75 KRTAP3-3 KRTAP9-3 KRTAP10-1 KRTAP9-8 KRTAP4-5 KRTAP2-2 KRT83 KRTAP17-1 KRT82 KRTAP10-9 KRT33A KRTAP9-2 KRTAP4-1 KRTAP12-2 KRTAP3-1 KRTAP10-2 KRTAP4-8 KRT38 KRTAP11-1 KRTAP4-4 KRTAP1-5 KRTAP2-1 KRTAP19-5 KRTAP2-4 KRT31 KRT85 KRT28

Column: aging-10-101496-s010.xlsx-Supplemental_Table_6-Unnamed_1
Genes (29): DNAJC5 C11orf58 FAM53B PSKH1 RAB18 RBM15B AFTPH IP6K1 PPP4R2 UBE2V2 TVP23B TCEA1 NF2 TMEM68 KLF13 BAG4 PDCD10 AEBP2 COPS2 ZZZ3 GNAI1 LNX2 MON1B NDST1 LAMTOR3 KDM4C CAND1 MZT1 RNF111

Column: aging-10-101496-s005.xlsx-Supplemental_Table_1-Unnamed_1
Caption: were constructed, and top 10 most correlated genes from each module are listed on **Supplemental Table 1**
Genes (79): PLCL2 FERMT2 OLFML1 TMA7 GALNT16 PIP5K1B CDK3 GLT8D2 RPL31 RPS25 MST1 ESYT3 RHPN2 TMPRSS2 PKN1 ELAPOR1 COL6A1 ATP6V0A4 ASPRV1 HAO2 DGAT2L6 MZT1 DENND5A FADS2 RPS27A PEAR1 QTRT1 EXOC5 RPL23 SHANK2 XKRX ITIH5 MOB4 SLC46A2 STARD8 LAMA4 AADACL3 UBE2V2 SPAG1 KPRP RPL35A CDH5 ANXA6 MAPK8IP3 EPB41L2 RPL24 CNRIP1 CCNL2 FLG2 ELMOD1 RBMS3 ADGRA2 TWF1 TCEA1 ELOVL3 GAL RPS8 AWAT2 RAB18 GSDMA HSF4 CHRM3 GLDC RPS24 FAM193B ACE RPS6 LAMTOR3 FADS1 CDK5RAP3 TVP23B RHOT2 KRT18 CXCL12 FAR2 CRACR2A ARMC1 PDE9A IDE

Column: aging-10-101496-s008.xlsx-Supplemental_Table_4-Supplemental_Table_4_Collagen_genes_from_magenta_module_constructed_from_lower_leg
Caption: and COL13A1 were elevated which was only observed in lower leg, not in suprapubic (**Supplemental Table 4**)
Genes (12): COL16A1 COL6A1 COL1A2 COL8A2 COL13A1 COL5A1 COL1A1 COL18A1 COL3A1 COL15A1 COL6A5 COL6A6

Column: aging-10-101496-s007.xlsx-Supplemental_Table_3-Supplemental_Table_3_Up-regulated_collagen_genes_upon_UV_exposure
Caption: also alter skin structure upon UV exposure as well as degraded collagen genes [32] (**Supplemental Table 3**)
Genes (20): COL3A1 COL13A1 COL5A2 COL12A1 COL4A2 COL14A1 COL1A2 COL4A1 COL8A1 COL5A1 COL15A1 COL8A2 COL1A1 COLEC12 COL28A1 COL6A3 COL6A1 COL6A6 COL6A2 COL9A2

Column: aging-10-101496-s006.xlsx-Supplemental_Table_2-Unnamed_1
Caption: top 10 genes with the highest connectivity from four significant modules are listed on **Supplemental Table 2**
Genes (39): KRTAP3-3 KRTAP3-1 CXCL12 NDST1 COL6A1 KRTAP1-3 KPRP KRTAP1-1 KRT86 COL5A1 C22orf23 KRTAP17-1 ADGRA2 THY1 TMEM86A KRT33A KRTAP2-1 KLF13 ASPRV1 GSDMA KRTAP2-2 RXRA CSNK2A2 GPR107 HIF1AN COL1A2 SLC46A2 OLFML1 KRT33B DNAJC5 LOXL1 IP6K1 WASF2 TMPRSS13 GALNT16 COL15A1 XKRX RAB11FIP1 KLHL18
